Paper: PMC10250242
Source: Rummagene, which extracts columns of genes from supplementary tables. Genes are given as human symbols even where the study used another organism, and not in the table's order.

Column: gkad257_supplemental_file.pdf-3-ANTIBODY
Caption: Antibodies used in this study are listed in **Supplementary Table S1**  Click here for additional data file
Genes (12): DCLK1, AIF1, MKI67, B3GNT6, CHGA, CD4, ATOH1, CLDN8, PLVAP, CTNNB1, ACTB, CD8A
